Paper: PMC7833257
Gene lists read by software from the paper's tables and supplementary files (Rummagene). Names were converted to human gene symbols, whatever the organism studied; row order is not kept.

Column: pone.0245933.s011.docx-0-Other_Gene_ID
Caption: (519 genes more highly expressed in caput and 1045 genes in cauda) (Figs 1–3, **S7**)  The DEGs list between corpus and cauda.(DOCX)  Click here for additional data file
Genes (572): A2ML1, ABCA2, ABCA5, ABCB9, ABCC12, ABLIM3, ABO, ACE2, ACOX1, ACSS3, ACTA2, ACTG2, ACTN1, ADAMTSL5, ADCY9, ADIRF, ADRA1D, ADRA2A, AFAP1L2, AFF2, AIFM3, ALOX15B, AMIGO1, ANTKMT, AQP7, ARHGAP44, ARL4A, ARL9, ART3, ASB2, ASS1, ATP13A5, ATP1A2, ATP1B1, ATP2C2, ATP6V0A4, B3GNT2, BCAR3, BDKRB2, BSN, C1QTNF5, CA6, CA8, CAB39L, CACNG5, CADPS, CAPG, CAPN3, CARD11, CARD14, CATSPERG, CBARP, CCBE1, CCDC170, CCDC85A, CCK, CCL26, CCN4, CD24, CD9, CD99L2, CDNF, CERCAM, CES2, CES5A, CFAP221, CFAP251, CFAP57, CFAP74, CFI, CITED1, CLDN16, CLDN2, CLEC12B, CLMN, CMIP, CNN1, CNN2, CNR1, CPM, CPQ, CRACDL, CREB5, CRIP3, CRTAC1, CRYBG2, CSPG4, CSRNP1, CSRP1, CST7, CSTA, CTH, CTPS1, CUBN, CXCL11, CYFIP2, DAGLA, DAO, DCDC2, DCLK2, DEFB115, DEFB127, DEFB129, DEGS2, DGKK, DHCR24, DHX58, DIAPH3, DIRAS2, DLGAP1, DLX4, DNAH5, DNAJC6, DNASE1L3, DOK7, DPP4, DUOX1, DUOXA1, DUSP8, ECM1, EDA, EDIL3, EFNA3, ELOVL7, ELSPBP1, EMB, ENTPD2, ENTREP1, EPB41L5, EPDR1, ERLN, ESPN, ETV1, EVA1C, EXTL1, EYA2, FABP6, FADS1, FAM131B, FAM174B, FAM229A, FAM3B, FAM3D, FARP1, FBF1, FCRL3, FES, FGD2, FGF13, FGF2, FGFRL1, FGL1, FGL2, FHDC1, FHL1, FKBP9, FLT4, FLYWCH1, FMN2, FMNL2, FNDC4, FOXRED2, FRZB, FSIP1, FST, FURIN, FUT5, GALNT3, GALNT5, GALR2, GAS2, GAS2L1, GATM, GDF3, GGT1, GGT5, GJA5, GJB7, GJD2, GK, GLIPR1, GLIPR2, GLIS1, GLIS3, GMPR, GNAL, GNPTAB, GOLT1A, GPAM, GPAT3, GPD1, GPHA2, GPR146, GPR155, GPR160, GPRC5A, GPSM1, GPX4, GRAMD1A, GREB1, GRHL1, GRIP1, GRK5, GSDMA, GUCY2F, GUSB, HAGHL, HDDC3, HIP1, HKDC1, HOXA10, HPDL, HPGD, HSD17B6, HSPA12A, HSPB6, ID1, IDO1, IL10RA, IL1R1, IL20RA, IMPA2, IMPDH1, INPP5D, IPCEF1, IRF8, ITGB6, ITPKA, ITPKB, IVL, JPH1, JPH2, KALRN, KCNH2, KCNIP3, KCNK5, KIF5A, KIF7, KISS1, KLHL14, KLHL31, KRT25, L1CAM, LAMA5, LCLAT1, LCN9, LIMS2, LOXL4, LPCAT2, LPGAT1, LPL, LRCOL1, LRP8, LTF, LYNX1, LYPD8, MAFB, MAML3, MAMLD1, MAN2A2, MAN2B2, MAP3K5, MAP3K9, MAP4K2, MAP7, MAP7D3, MB, MDGA2, ME1, MECR, MEDAG, METRN, MFRP, MGAM, MGAT4A, MGAT4C, MLPH, MMD2, MME, MMP15, MMP17, MMP28, MMP9, MRO, MS4A8, MTHFD2L, MUC15, MUC20, MYLK4, MYORG, MYZAP, NANOS1, NAT16, NBEA, NCK2, NCS1, NEFM, NEURL2, NHSL2, NINJ1, NIPAL4, NKX3-1, NME9, NNAT, NOSTRIN, NOTCH1, NOX4, NPL, NPPC, NPTXR, NPY1R, NT5DC2, NT5DC3, NUPR1, NXPH3, OCLN, P2RX2, P2RY14, PACSIN1, PAK3, PAQR5, PATE2, PAX4, PCOLCE2, PDE10A, PDE3A, PDZK1, PEBP1, PEBP4, PEG3, PFKFB4, PGM5, PHACTR1, PHLDA2, PI3, PIGQ, PIK3R3, PIWIL4, PKIA, PKIB, PLA1A, PLA2G2D, PLA2G2F, PLAT, PLCB2, PLCG2, PLD3, PLEKHG6, PLEKHS1, PLK5, PLPP2, PLS1, PLSCR4, PLXDC1, PM20D1, PM20D2, PNMT, POMGNT2, PPL, PPP1R1B, PPP2R2B, PRDX6, PRKCA, PRKCB, PROKR1, PROM2, PRPS2, PRRG3, PRRT4, PRSS16, PRSS23, PSPH, PSTPIP1, PTGER2, PTH2R, PTPN9, PTPRU, QPCT, QSOX2, RAC3, RAPSN, RASEF, RASGEF1A, RASGRF2, RASGRP3, RASL10B, RASSF4, RAVER2, RBM17, RCN1, REM1, RET, RETREG1, RGL3, RGN, RGS1, RIPPLY1, RLBP1, RNF122, RNF128, RNF186, RNF207, RNF217, ROGDI, ROR1, RORA, RORC, RRAGD, RTN4RL1, RUNX1, RYR1, S100A10, S100A14, S100A2, S100A5, SACS, SALL2, SARDH, SCAMP5, SCEL, SCG5, SCNN1A, SCTR, SDCBP2, SDK1, SDR16C5, SEC14L5, SEL1L3, SELL, SELP, SEMA3B, SERINC2, SERPINA1, SERPINB1, SERPINB8, SERPINF2, SERTAD4, SH2B2, SH2D4B, SH3BGR, SHE, SHISA6, SIT1, SKAP1, SLA, SLBP, SLC16A6, SLC17A5, SLC1A3, SLC1A5, SLC22A2, SLC24A3, SLC25A21, SLC25A24, SLC26A3, SLC28A3, SLC29A1, SLC30A2, SLC39A8, SLC3A1, SLC44A4, SLC4A8, SLC5A1, SLC60A1, SLC67A1, SLC6A15, SLC6A6, SLC8A1, SLCO5A1, SLITRK4, SMARCA1, SMIM3, SMOC2, SMOX, SMPDL3A, SMPDL3B, SPINK13, SPINK14, SPINT4, SPOCK1, SPTBN5, SRD5A2, SRGAP3, SRGN, ST3GAL4, ST3GAL6, ST6GALNAC6, ST8SIA6, STAC3, STAT4, STAT5A, STC2, STMN2, STMND1, STON1, STRIP2, SULT2B1, SYT2, SYT6, SYTL2, TAFA5, TAGAP, TAGLN, TAGLN3, TAT, TCAP, TCN1, TDRD9, TEKT2, TEN1, TENT5B, TEX26, TFF3, TFR2, TGM5, THBS2, THRSP, THSD4, THYN1, TIE1, TLR7, TMC5, TMEM120B, TMEM181, TMEM210, TMEM213, TMEM89, TMPRSS2, TMPRSS7, TMSB4X, TMT1B, TNC, TNFRSF19, TNFSF13, TNNT2, TNNT3, TPD52L1, TREX1, TSC22D3, TSPAN2, TSPAN33, TSPAN7, TSPEAR, TTC21A, TTC24, TTC9, TTPA, TUB, TUBB4A, TVP23A, UBL3, UCN3, UNC13A, UPK2, VAMP5, VDAC1, VEPH1, VGLL1, VGLL2, WDFY2, WFDC1, WFDC13, WFDC2, WFDC8, ZACN, ZBTB16, ZKSCAN2, ZNF185, ZNF365, ZNF385D, ZNF648, ZSWIM1

Column: pone.0245933.s016.docx-0-Other_Gene_ID
Caption: in the corpus, and 233 HEGs and 99 SEGs in the cauda. (Fig 5, S9–**S12**)  233 highly expressed genes in the cauda of the epididymis.(DOCX)  Click here for additional data file
Genes (196): ABCA2, ABLIM3, ACE2, ACTG2, ADAMTSL5, ADIRF, ADRA1D, AFAP1L2, ALOX15B, ANTKMT, ART3, ASS1, ATP13A5, CA6, CAPG, CAPN3, CCL26, CDNF, CLEC12B, CLMN, CNN1, CPQ, CRACDL, CRYBG2, CSPG4, CST7, CTH, CTPS1, DAO, DEGS2, DGKK, DLX4, DNAJC6, DNASE1L3, DOK7, DPP4, ECM1, EDIL3, EFNA3, ELOVL7, EVA1C, EXTL1, EYA2, FABP6, FCRL3, FGL2, FHDC1, FLT4, FLYWCH1, FMN2, FMNL2, FOXRED2, GALNT3, GJB7, GLIS1, GPD1, GPHA2, GPSM1, GPX4, GRAMD1A, GRIP1, GRK5, GSDMA, GUCY2F, GUSB, HIP1, HOXA10, HPDL, HSD17B6, HSPA12A, HSPB6, ID1, IL20RA, IMPDH1, JPH1, KCNIP3, KLHL14, KLHL31, L1CAM, LAMA5, LCLAT1, LOXL4, MAMLD1, MB, MDGA2, METRN, MGAT4C, MLPH, MMP17, MUC20, MYLK4, NANOS1, NBEA, NCK2, NCS1, NEFM, NHSL2, NIPAL4, NNAT, NOSTRIN, NOTCH1, NPL, NPPC, NPTXR, NT5DC3, PDE10A, PEBP1, PFKFB4, PGM5, PHLDA2, PI3, PIK3R3, PKIB, PLA1A, PLAT, PLD3, PLK5, PLSCR4, PLXDC1, PNMT, PPP1R1B, PROM2, PRPS2, PRRT4, PTH2R, RAC3, RAPSN, RASGEF1A, RASGRF2, RASL10B, RGN, RLBP1, RNF207, RRAGD, RTN4RL1, RYR1, S100A10, S100A14, S100A5, SACS, SALL2, SCEL, SCG5, SCNN1A, SDCBP2, SEC14L5, SELL, SELP, SEMA3B, SERPINA1, SH2B2, SH3BGR, SHE, SHISA6, SLC16A6, SLC26A3, SLC29A1, SLC30A2, SLC44A4, SLC4A8, SLC5A1, SMARCA1, SMIM3, SMOX, SPINK14, SRGAP3, SRGN, ST3GAL4, STAC3, STMN2, SYT2, SYT6, TAGAP, TAGLN3, TAT, TCAP, TFR2, TGM5, THRSP, TLR7, TMEM120B, TMEM210, TMPRSS7, TNC, TNNT3, TSC22D3, TSPEAR, TTPA, TUB, UCN3, UPK2, VAMP5, VGLL1, WFDC2, ZNF365, ZNF648

Column: pone.0245933.s015.docx-0-Other_Gene_ID
Caption: 136 highly expressed genes in the corpus of the epididymis.(DOCX)  Click here for additional data file
Genes (93): ABCA5, ABCC12, AQP7, ARL9, ASB2, BSN, C1QTNF5, CADPS, CARD11, CCBE1, CERCAM, CES5A, CLDN16, CREB5, CSTA, DEFB129, DIAPH3, DLGAP1, DUOX1, DUOXA1, DUSP8, FAM131B, FAM174B, FAM3D, FSIP1, FUT5, GALR2, GDF3, GGT1, GGT5, GJD2, GK, GLIPR1, GNAL, GOLT1A, GPAT3, IMPA2, ITPKA, IVL, KIF5A, KISS1, LTF, LYPD8, MAN2B2, MECR, MEDAG, MFRP, MGAM, MRO, NINJ1, NPY1R, PATE2, PAX4, PEBP4, PIWIL4, PKIA, PLA2G2D, PLA2G2F, PLCB2, PROKR1, PRRG3, PRSS16, PRSS23, PSTPIP1, QPCT, RASEF, RASGRP3, RASSF4, RET, RGL3, RIPPLY1, SDK1, SH2D4B, SLC1A3, SLC39A8, SLC60A1, SLC6A15, SLC8A1, SPINT4, SPOCK1, STC2, SYTL2, TAFA5, TDRD9, TMEM89, TMT1B, TTC24, TVP23A, UNC13A, VGLL2, WFDC13, WFDC8, ZACN

Column: pone.0245933.s007.docx-0-Gene
Caption: through qPCR analysis via the 2−ΔΔCt method. The sequences of primers was listed in **S3 Table**  Primer sequence information.(DOCX)  Click here for additional data file
Genes (7): ASS1, GAPDH, GPX5, GSS, LCLAT1, SPTSSB, ST8SIA6

Column: pone.0245933.s014.docx-0-Other_Gene_ID
Caption: 289 highly expressed genes in the caput of the epididymis.(DOCX)  Click here for additional data file
Genes (258): ACE, ACP6, ACTN3, ADAM28, ADAMTS10, ADAMTSL2, ADCY8, ADGRG1, ADORA1, AK7, AKR7A2, AP1S2, APRT, ARHGAP31, ARHGDIG, ARHGEF16, ARRB1, ATP6V1B1, B4GALT4, BDKRB1, BHLHE41, BSPH1, BTG4, CA8, CACNG4, CAPSL, CARD10, CARS2, CASTOR2, CAT, CBX8, CCDC178, CCDC69, CCN4, CD164L2, CD34, CD40, CDH17, CELF4, CHGA, CHI3L1, CHPT1, CHRNA9, CIMAP1B, CLDN10, CLDN2, CLEC11A, CLIC6, CLRN3, COL22A1, CPEB1, CRISP3, CRTAC1, CRYBB1, CST11, CST6, CXXC5, CYP2E1, DAAM2, DCLK3, DDAH1, DECR2, DEFB110, DOC2A, DUSP2, DYDC2, EGFLAM, EGLN3, ENAH, ENPP1, ENTPD6, EPHA6, EPHB1, ETV4, ETV5, FAM78B, FRMPD1, FUT1, FUT4, GABRA2, GAL3ST3, GALNT6, GCNT2, GCNT4, GNA15, GPC1, GPR153, GPR75, GPRIN2, GPX5, HEXA, HEY2, HIVEP3, HPCAL1, HPD, HS3ST3A1, HS3ST3B1, HSD3B7, INF2, INHBA, ISLR, ITGA2, ITGB5, IZUMO1, KCTD12, KCTD15, KIAA0513, KIF5C, KREMEN1, LBX2, LCN10, LCN6, LCN8, LCN9, LCNL1, LEF1, LGMN, LIPH, LITAF, LRRC23, LRRC36, LRRC8B, LTB4R, LTB4R2, LTBP3, LY6G5B, LY6G5C, MCCD1, MFSD6L, MIXL1, MMD2, MMP2, MON2, MRC2, MS4A2, MS4A7, MUC15, MXRA7, MYBPH, NCF2, NCMAP, NPW, NRIP3, NTRK3, NXPH3, OVCH2, OXT, P2RY14, PASK, PDE4B, PDE9A, PDGFC, PDXK, PGAP6, PIPOX, PITPNM1, PLA2G2C, PLA2G4A, PLA2G4B, PLCL1, PMEPA1, POC1B, PRDM16, PREX2, PRSS27, PXDN, PXYLP1, PYCR1, QPRT, RAB42, RAP1GAP, RAPGEF4, RASGRP1, RBP1, RCN1, RGS10, RGSL1, RHBDL2, RHBDL3, RHOU, RNASE10, RNF144A, ROM1, ROPN1, RTN1, RUNX2, S100B, S100G, S1PR3, SAXO4, SCTR, SDR16C5, SEMA5A, SHANK1, SHB, SHISA2, SIDT1, SIK1, SLC12A2, SLC13A2, SLC15A2, SLC16A10, SLC17A9, SLC1A4, SLC22A16, SLC34A1, SLC34A2, SLC4A4, SLC5A3, SLC9A2, SLCO2A1, SLCO4C1, SMPDL3B, SMPX, SNX2, SNX24, SNX31, SPATA18, SPMAP2, SPRY4, ST3GAL1, ST3GAL5, ST8SIA6, STEAP1, STEAP2, STEAP3, STK32C, STRA6, STRA8, SYCP3, TEDDM1, TEKT1, TENM3, TEX30, TGFB3, TGFBR3L, TIMP1, TMC8, TMEM150C, TMEM37, TMEM98, TPPP3, TPST2, TREM1, TRIM29, TSHZ2, TSPAN19, UBXN10, VEGFC, VTCN1, VWDE, WDR86, WIF1, WNT11, XYLB, ZBTB7C, ZDHHC9, ZNF536
